Paper: PMC11504735
Source: Rummagene, which extracts columns of genes from supplementary tables. Genes are given as human symbols even where the study used another organism, and not in the table's order.

Column: eh3c00092_si_001.pdf-4-Compound
Genes (20): AR, ESR1, ESR2, NR1H2, NR1H3, NR1H4, NR1I2, NR3C2, PPARA, PPARD, PPARG, RARA, RARB, RARG, RORC, RXRA, SF1, THRA, THRB, VDR
